Source: Rummagene, which extracts columns of genes from supplementary tables. Genes are given as human symbols even where the study used another organism, and not in the table's order.

Genes (353): PON2 COPE NDUFA8 RPS2 DYNLL1 HNRNPA0 RPS7 COPZ1 RPL7 EIF4A1 SNRNP40 CYB5R2 SERPINB9 RPL9 HBG1 PGD MANSC1 RDX RBBP4 PCLAF DDX39A RPL18 FUBP3 HBB NMNAT1 PPP2R1B TMED2 HSPA14 WASHC4 MPST VCP HBD ATP1B3 LACTB PSMA2 SRSF10 STOML2 PFDN6 TIMM50 SURF4 CMPK1 STX8 SYNJ2BP GANAB KRT19 TTLL12 PGK1 SPTAN1 IPO7 TOM1 P4HB OTUB1 NAPA ECHS1 ACOX1 RPS18 HNRNPF POLA2 PROX1 DBT RPLP0 DDX3X CCDC47 HLA-A PELP1 ALYREF ANXA4 TMX2 LONP1 TMEM33 RPS16 ALG2 NSDHL SHMT2 PPP1CA UGT1A10 SF3B3 EIF4E TRMT5 SLC3A2 NME2 CYCS RPS10-NUDT3 PPP2R5D DDX47 EEF2 PSPC1 SART3 NUP155 SELENOF SKP1 DNPH1 IPO11 PLOD1 DDOST UBE2I CALR SNCG MMGT1 PUS1 NOSIP TRAP1 PRPF4 SSB LRRC59 TUBA1A UBA5 DKK4 OAS1 GLTP PTGES3 HNRNPA1 PSMA7 RPS13 CCT4 ATP6V0A1 PRDX4 TMED4 SLC1A5 CHP1 AMDHD2 CCT2 PNP TUBB2A EIF3A CRKL HNRNPK GNG5 SDR16C5 PSMC3 U2AF1 PES1 RCE1 RPL38 NACA SPTBN1 SEH1L CERS2 NUTF2 PTGES2 KRT8 ANXA10 SLC44A2 BLVRB FKBP4 CLIP2 EIF1 CANX PPP2CB RPL4 PRRC1 HPX ACTN4 HNRNPH1 SSR4 ATP5MF-PTCD1 SFPQ HLA-C SPTB RPL3 HNRNPA3 RPSA RTKN VPS4B IPO8 TP53RK KRT1 INTS3 EZR ABHD16A C1QBP PHB2 PRDX2 RTRAF RAB18 LRATD2 CD44 PARS2 GBE1 SPON1 EIF3B PTRH2 TPP1 HSD17B4 TUBG1 TOR1AIP2 COMT PABPC1 RPS20 NIBAN2 PPP6C HINT1 MALT1 MGST3 CENPV DDX21 GNPAT RARS1 TRADD RPS24 ANXA2 SNRPD1 CFL1 EEF1G CHORDC1 GGT1 EIF4A3 ADI1 WDR91 MACROH2A2 VPS35 EEF1A1 RPLP2 RPL7A RBM3 EXOSC5 ARFGAP1 UBA1 GALK2 ANP32B PSMB10 PSME2 MCU SND1 HLA-B SCAMP2 NEDD4 HSP90AB1 LPCAT3 TARDBP PTBP1 BLOC1S4 PPIF GP1BB TOR4A ANXA11 PDIA3 S100A11 VAPA ATP5F1B HMOX2 TUBA4A YARS1 BRIX1 GALC PABPC4 LAMTOR3 CYC1 RPS5 HLA-E ITPK1 ERP44 RAB2B MISP GPI HDHD5 ADA2 PDCD6 TIMM23 USO1 EIF2S3 RPL5 U2SURP TUBA1C SNRNP200 RPL10A NIPSNAP1 ARPC1A SSR1 PSMD5 VPS37B DDX5 NECTIN2 UBE2L3 HACD3 CSTB SLC44A4 MTPAP DDX39B LARS1 B4GALT1 ATP6V1A SAR1A RPS23 GOT1 CCDC22 ANPEP RPL6 HSP90AA1 IDH3A CALU POGLUT3 SERPINH1 SUPT5H RPL21 AK2 HBA1 NUP62 CLTC ANP32A TOMM40 KPNA4 ZC3H7B EIF5A FIS1 LMAN2 RPL30 COPB1 MVP TM9SF2 PSME1 RPL15 DAZAP1 PSMA5 LSM12 ALG1 CYB5B JAGN1 PSMB3 PPP2R1A NT5DC1 COMMD8 FNTA PSMD2 ATP5PD GUF1 NUDT21 SUN2 TMED10 RACK1 VPS26B EIF4A2 SNRPG CCT5 RPL35 CSNK2A1 RHOB NARS1 HNRNPA2B1 SKIC8 DERL1 EIF5B RPS10 NCDN PPP4C RNPS1 S100A10 EIF4EBP2 EIF3D RPS8 HNRNPD RPL31 SERBP1
Column: Supplementary_Data2.xlsx-co-expressed_protein_with_KRT80-Correlated_Gene
Caption: proteins with absolute Spearman's r≥0.4 were loaded into the Reactome database for pathway analysis (**Data S2**)  Supplementary Data

Genes (112): CERS2 INTS3 GALC CCDC47 HNRNPF DKK4 HBA1 OAS1 MMGT1 LMAN2 RPL9 RPS13 PSMA2 RBM3 SFPQ TMED2 MANSC1 PRRC1 SERPINH1 ALG1 ATP5PD IPO8 GP1BB TRMT5 PPP1CA TOM1 RTKN ANPEP MCU SPTB NIBAN2 TPP1 NMNAT1 HBB GNG5 DDOST UGT1A10 SCAMP2 LPCAT3 GLTP ANP32B RPL3 RCE1 EIF4E HBD VPS37B GUF1 TRADD LSM12 SNCG HLA-B PSPC1 EEF2 MGST3 DNPH1 NOSIP HLA-A TP53RK EIF5A SLC3A2 WDR91 LRATD2 COMT PARS2 CCDC22 VPS26B SURF4 HBG1 FUBP3 PSMB3 NECTIN2 MALT1 SYNJ2BP ADA2 ALYREF SPON1 COMMD8 ADI1 DDX39A POLA2 B4GALT1 C1QBP UBA5 CENPV HNRNPA1 AMDHD2 GANAB EIF4EBP2 GGT1 HACD3 ZC3H7B TTLL12 RPL38 RAB18 RPL21 LONP1 PSME2 CALR PROX1 IPO11 PSMB10 RPL4 SLC44A4 ANP32A HLA-E BRIX1 PCLAF CCT4 STX8 ATP6V0A1 EXOSC5 BLOC1S4
Column: Supplementary_Data2.xlsx-ISpearman_s_CorrelationI_0_4-Correlated_Gene
Caption: proteins with absolute Spearman's r≥0.4 were loaded into the Reactome database for pathway analysis (**Data S2**)  Supplementary Data

Genes (2030): PPAN SCARA5 ANLN CA2 SYT15 LGALS3 RPS6KA5 ACOT2 FBXL7 FAM50B GUCA2B RAD51AP1 XRCC2 RASL12 DSC2 SERPINB5 LYAR CD27 PLIN4 CES3 BCAS1 CLDN1 HSBP1L1 TACR2 CBX7 TXLNG EMP1 TRANK1 MAP6 TDRP STRIP2 TRIM36 SLC2A1 SCML1 POLR3G SHH ANO10 KANK4 TMOD2 CHI3L1 MEIS2 NAT2 NT5DC2 PSRC1 CDK4 NAALADL1 ACAN GALNT17 MYC HKDC1 CHPF RETNLB GCG TDP2 L1CAM SLC38A4 NECAB1 ACSF2 FGFR2 BDH2 MRGBP ARL4D KRT23 LIMS2 PTTG1 LIMK1 PRC1 ATP8B1 PPP1R13L CD79B ITGA8 BLM TCEAL3 PRDX4 CLIP4 RPL36A SCD S100B XKRX SULT1A2 TMEM67 SGSM1 KCTD14 PRMT3 DIAPH3 HJURP HSF4 CD48 GNL3 SHD DNAAF9 ITGA2 PRR7 PERP NBEA PRR11 TIMELESS KIF14 RRP12 SAPCD2 FGFRL1 ATOH8 DNAJB5 BTK KLHL17 MKI67 CEP72 MIER1 TMT1A ZSCAN18 SINHCAF LMO2 RELT TMPRSS13 TRPM6 CIB2 CPEB2 CMTM8 KIF23 CACFD1 CLPB PTGDR2 BDKRB1 SQLE PKIG TNFRSF11A CITED2 DACH1 CLCN2 HBB ITPKA NRARP SEMA6A MAD2L1 KCNMA1 CYP26B1 CRYAB CRADD MCM8 DPEP2 SLC25A4 ADGRL3 FAS PDE3A NR3C2 SLC25A34 TAF1A TTYH3 TTLL6 FCGR2B MFNG PAMR1 SLC22A23 HSPB7 ADAM33 PLXNA3 NEURL1B F2R PRSS36 RBL1 BMX CYS1 AQP8 PALM CA12 GPR4 ZNF287 GALNT15 NPHP4 SGK2 PTPRCAP KIF21B PGCKA1 FGL2 CEP70 NUP62CL KLK10 CCDC69 JCHAIN NR3C1 ACACB RTKN IL20RA PPARGC1A TPSB2 NXT1 AGRN NR5A2 AMT PAG1 WDR3 SPATA33 PAICS SLC49A3 REEP6 RTL10 CFL2 MEP1A ADAMTSL1 FER1L6 POLE2 GRHL1 ABCA6 SLC46A3 KIF18A DUSP1 LSP1 RCSD1 PPRC1 SLC9A1 ATP6V0D1 TLR3 TSPYL5 SNCA ARHGEF6 GALNT16 CHAC1 FABP2 ST8SIA1 CDCA5 TP53INP2 MIER3 SORD CAV1 MYH11 MYO1A DCLK1 CXCL11 RAE1 CYP2S1 DKC1 SYNPO2 RIMKLB MINDY1 ASB9 E2F1 MT1G POLR1G C1QTNF12 ITPR1 LDHD ARHGEF19 DGLUCY ADAMDEC1 CCR2 OPN3 MELK RHOF RBP5 IKZF1 ADAMTS12 ADAM12 SLCO4A1 RPGRIP1L OTUB2 CHAF1B NOP56 PLAAT2 CACNA1D S100A11 IFITM3 FCHO1 CAT FXYD1 RNF152 DNASE1L3 GTPBP4 LRRC31 FHL1 NAAA NSMF LMO3 PDE9A ZBTB7B PLK4 TGIF2 ZBTB12 ORC6 PLAC9 SQOR EPHA1 GDPD5 SYT7 LARGE2 CCNE1 GOLGA7B NDNF CHD7 PPM1H CPAMD8 NIFK FNBP1 RCAN2 GPR15LG LEF1 PHKA1 SLC13A2 RARRES2 MINDY4 ZNF485 EPM2A ENDOD1 TSPAN1 ETV4 IL11RA FAM13C MYO1C SYNM SLC60A1 GZMB SUV39H1 GIMAP8 VWA2 MUSTN1 NGFR GSTM4 ABHD5 LTBP4 PROM2 SRI SELENBP1 SLC17A9 MTHFD2 LXN E2F5 BRCA2 AMMECR1 BTNL3 CENPA PANK3 POLR1A NELFCD FMNL2 CXCL8 THEM6 CES1 UGT2A3 ETV5 NANP AKAP6 CELSR1 TCF7 SLC6A19 RFC4 GCNT2 HASPIN SH3BGRL KAT2B BMP2 HLF E2F3 RCAN1 ADCY2 VEGFA B3GALT4 RAB37 KLHL13 PID1 REEP2 CCDC68 ABI3BP WDR12 SUCLG2 TNS1 PALB2 RETSAT FABP1 BMAL2 CEMIP ANTXR2 PITPNM3 DSEL PODNL1 FOXA1 SULT2B1 POP1 IGF1 GPAT2 TMEM25 ARRDC4 CENPH GGCT TNXB UGDH CPNE7 DHX34 DPP10 BBOF1 SCN1B CDKN2B PRIMA1 CIP2A LRRC75A EPOP STC2 LY9 PDGFRA RHPN1 PTN SCN4B METRNL NUSAP1 YDJC SLC9A9 XDH STIL SLC51B HSD11B2 CHL1 FKBP1B SHMT2 MYORG GRINA SPHK1 CFD CD163L1 BCL2L15 CHST5 EEF1A2 CD1D ANK2 INPP5D URB2 NBPF1 RAP1A RAB30 PEX11A FBXL5 SCNN1B PDE7B ENPP2 CTPS1 KCNJ11 UGT1A8 CSE1L ACAT1 NOLC1 BIN2 TRHDE CDCA7 IL6ST DIXDC1 SCARA3 ALDH4A1 CILP ECHDC2 FOLR2 INTS13 KRT80 PPA1 LPP SOX9 BRIP1 EDNRA RTL5 KIF26B C1QTNF2 C1orf210 LTB4R NECTIN3 ALKBH2 TOX LGALS9B ACBD7 ZG16 DNAAF11 SULT1B1 SNAI1 C3orf70 MYOCD NOB1 AIFM3 PDE1B DDX11 ADAMTSL4 POLA1 MSX1 MT1M ISX PILRB RCL1 ADH6 EPHX2 TRIM40 CHTF18 CIT ATP6V1C2 MPZ SP5 MAP2 MMS22L HMGCS2 ITM2A COL5A2 IGSF3 PROX1 SPEG TM4SF1 COL7A1 LDB3 IRF4 FLT3LG GFRA2 MZT1 RET KIF20A POLR1C SELENOP PDLIM3 TAL1 DDIT4 ITM2C PYGM MT1E PACSIN2 SMIM14 MS4A8 ARID3A CPT2 SLC1A1 GDF15 SALL2 NLGN3 CENPI PIK3CG MAGEH1 CDK2 PCSK1N MACC1 KCNMB1 TSC22D3 APPL2 CDR2L CKB RNF180 SLC7A1 TENT5A IQCN CTSS PODXL2 AHCYL2 ZDBF2 NTN4 PCSK5 DEFB1 NKD1 SSPN SLC41A2 MAOB LRRC61 ELOVL6 IQGAP3 PRX ZNF793 GPSM2 PTGDR MYEOV RANGAP1 WDR90 FABP4 PABPC1L BCHE PIGZ NAP1L3 RIN1 SACK1H SNCG EIF3B ETFBKMT LANCL3 WDR77 HAPLN3 SLC39A10 RGMA KNTC1 SLC66A2 PECR DUS4L RUMY4 SIGLEC1 CLDN2 TPX2 ADAMTSL3 ATP2B4 MMP11 NPRL3 RPP40 SFXN3 RBM24 ATL1 ABCC1 VWA5A CLIC5 MAF SPPL2A TRMT1 RUNX1 NIPAL1 FBXL22 HMOX1 TSPAN11 ANO5 CTSF SHCBP1 THRB KITLG CCL28 CHRDL1 MSRB3 VPS35L FASN BARX2 ZNF423 REP15 PTK7 RNASEL HBA1 ATP11A UBD CAND2 CCL15 TESC FAM107B BTC EIF4E3 RNASEH2A PPP2R3B KIF11 DDX21 BHLHE40 PHYKPL DDX56 ACOT1 TLE4 MTFR2 IL1RAP LY6E COL27A1 ANPEP PCNX2 CYBRD1 SLC52A2 CALB2 FMO4 RASGRP2 BYSL FAM161B ERCC6L TCF7L1 JAZF1 NEU4 RIMS3 MXD1 CORO2B PRSS22 CMKLR1 PSPH PABPC1 SGO1 TNFSF9 OTOP2 NKRF CCDC152 ENTREP2 ADGRG7 DDX60 SSBP2 ZNRF3 CCDC86 EHHADH SLMAP MAN1C1 SLC1A5 ZC3H8 ZP3 MEGF6 FUT1 CMSS1 APBA1 RIMKLA GLDN DTNA AKR1C3 ADAMTS1 DSCC1 TNFSF10 NOL6 DPYD SVIL ZFYVE28 MAPK10 PNCK USP2 EVPL CLDN8 SPECC1 LRRN4CL PYCR3 TOP1MT CLDN11 ADH1C ATP1B2 ANGPTL1 MEST FAM107A DLGAP5 NXPE4 TMPRSS3 SOX4 GPRASP1 CD69 ATP6V1E2 ATP5F1A PHYHD1 AOC3 RBM47 GPM6A TBC1D9 MPP7 ABHD8 GPX2 CD177 CXCL16 PBX1 RELN TLCD3A KIF20B LPAR1 TTK FEZ1 ANK3 CKAP2 RAB27A SYNGR1 A1CF IMPA2 LRRN2 SLC15A2 CXCL3 RILP PALD1 ATAD2 PCSK6 SYP C2orf15 TROAP GGT6 GPM6B PNO1 GNB1L PCDH7 PLCG2 GNAL PPP1R35 EXOSC5 AQP7 LGR5 SERPINE1 CLMP PDK4 RRM2 MELTF TEX10 BMERB1 AOX1 CDKN1A SKA3 ECE2 ENTPD5 ZDHHC9 MST1 CPQ KAT2A FKBP10 GPD1L NOM1 P2RX1 GDPD3 TST DDX27 C11orf86 SLC2A13 SLC26A2 SPART TMEM255A KANK2 RRP9 MACIR NEDD4L CDT1 PEX26 AUNIP FAP ST6GALNAC6 TTLL4 VILL ABLIM3 ACTL10 ARHGEF25 SPARCL1 BIRC5 ATP8B4 TLCD4 AKR1C1 RAB36 H1-2 PELI2 TXNIP ALDH1A1 LMTK3 SGCA PROSER1 SCGN FAXDC2 RGL1 CX3CR1 PARM1 ZNF593 PLK1 PDZD4 KIF18B FCGRT MFSD2B RMDN2 ENTR1 TMEM61 WNT2B CELSR3 CD209 CEACAM1 FOXRED2 CDC25C TEF DSN1 CFAP263 ADAT2 CKMT1B GNG11 STYK1 SLC12A2 TIMP1 ZFP3 MOGAT2 TEAD4 GLTP SLC25A22 ZC3H12C MAP2K6 DPY19L1 DNMT3B CNGA1 MBOAT1 FXYD5 SNTB1 PUS7 GIMAP1 C2orf72 WDR7 CFP TNS4 GIMAP4 CBX8 WDR74 PTPN21 HIGD1A PLEKHS1 F13A1 AURKA CDHR5 RBKS LMOD1 PDE1A PTGS1 TMEM132A FANCI TNFSF15 CCNB1IP1 GRIN2D RSPO3 NEO1 LRP11 UBE2QL1 SMPD3 APLP1 RUVBL1 ADH1B HDAC9 POU2F2 PLSCR4 KIAA1549 IL10RA LIF SYNC NSUN5 CDCA2 FOXA2 B3GNT7 KLC4 EPB41L3 EPHB6 TRIM59 NME1 SLC16A9 AKAP7 CDH3 RRS1 NCAM1 UTP4 MYOM1 ARHGAP11B RECQL4 PYY NOTCH3 HSD17B2 CLDN5 UGGT2 BTNL8 ABHD3 RHOU NUFIP1 AP1S3 TNFSF12 ARHGAP28 CDC7 SPIB SYNE1 CLBA1 TMCC3 PLAGL2 HHLA2 ACVRL1 HILPDA CCM2L ZNF467 MSX2 DDIAS DDX10 HSPD1 SPINDOC ABCD3 IRAG2 ZNF772 LRCH2 LDOC1 TTC28 MYLK MPPE1 PPARGC1B VIPR1 APBB1 CNNM4 MRGPRF BUB1 LOXL2 KIFC2 SIPA1L2 HSPH1 DHDDS ZNF626 CEP250 TMEM74B GALK1 EPHA7 FAM162A BEX4 FIGNL1 CTHRC1 FOXQ1 MTAP TENT5C TCN2 MCM2 NLGN4X APOC2 MALL DHRS9 SHROOM4 KNL1 CDC25B LRRC66 GTPBP3 SLC25A23 ATP2A3 CPT1A GNL3L PLCD3 PDCD4 ZSWIM4 MAOA XK CCN5 ESPL1 PLXNA1 BEST4 PIGR PLN ZNF469 CCL13 CDKL1 WFDC1 CHAD JADE3 MTM1 SEMA3D POLD2 SRPX UST MEIS1 RNF32 MPC1 PRKN BMP3 AMN XPO5 TICRR LIMA1 ANKRD44 SCG2 DGAT2 FBLN1 NKX2-3 PHLPP2 MFSD12 ARMC10 ECH1 LTK NOP16 RUMY2 P2RY1 C2CD4A FRMD3 XPOT LGALS4 SLC6A6 GPR183 SLC3A2 KIF15 LOXL4 SH3TC2 RGS2 PGM1 CAD PIF1 DNAJC2 SLC4A4 GPT2 MS4A2 GBA3 C1orf115 TMEM236 KRT222 HECW2 CDKN3 DES FAM89A SYNE3 PEG3 HRCT1 MCM4 CDC14A JAML RTEL1 SOSTDC1 PLCE1 CIDEC PLCD4 PMEPA1 TMEM54 TNFRSF12A ZZEF1 TMTC1 FIRRM GPR34 NCAPH IPO4 MATCAP2 SLC23A1 FBLIM1 GRAMD2B SLC35D1 POPDC1 CD36 HMGCL CADM3 OR51E2 ZNF692 RAI2 LGI4 P2RY13 BRIX1 LIPH CASP7 DOCK10 TRAF5 HGD VIP SMPDL3A RACGAP1 MATN2 UHRF1 SI HSD17B11 ZNF415 PDZRN4 GDPD2 PADI2 UGP2 PITX1 SLIT3 PPAT PPP2R3A DDR2 CCDC80 ZNF280C SULT1A1 ANGPT2 PRKCB RNF150 GPER1 MPND CENPP TRPC6 BOP1 KIF24 KCTD12 EXO1 HECTD2 SPTBN2 CDC45 PLAU NDRG4 SERTAD4 CMBL MYBL2 ZBTB7C DUSP14 CTSG PGF DHCR7 DCLK2 IQGAP2 DNAJB4 WDR75 RTN1 NEGR1 ADCY5 EPHA4 EFNA3 LRRC8E CSF1 GLIPR2 CA7 CACNB2 DENND2A DISP2 KLF8 PDK2 CDK1 MXI1 TOM1L2 SLC36A1 PDGFD HSD17B6 MET SSTR1 KCTD9 EVI2B ASPM PAPSS2 CFH PKP1 HYAL3 HBA2 PLPP3 QSOX2 TOP2A SCN9A FJX1 SLC7A6 PUM3 SLCO2A1 MYL9 RBBP8NL TAMALIN NDN SLC44A4 DTL HELZ2 PLCD1 CA9 GPR146 EPB41L4A MS4A12 HOXD1 TMEM253 EIF4EBP1 CHRNA3 CLU ARHGEF37 PXMP2 TRAP1 RFC3 IGSF9 PTRH1 ECI2 ACADM ASIC1 SCIN ATP8A1 GAS7 NUDCD1 TPM1 IRAK1 OLFML3 C7 OVGP1 GTF2IRD1 ZNF528 KIF2C NOP2 KCNK10 TMEM100 IFT56 PLAC8 ACTG2 SIM2 IARS1 CGRRF1 CD46 EFNA5 CNTN3 OGN GHR FNIP2 ZNF347 MMP3 PRADC1 UBE2S CDKN2A SLC51A OSBPL3 ADGRG1 SLC9A2 PRPH KRT7 PI16 MMP1 CENPE CPM RRP1 F12 DNMT1 MT1F BDH1 NME1-NME2 NSG1 TOMM34 CLSPN BUB1B GINS1 FILIP1 WLS EPHA10 ZC3HAV1L MMP14 ZNF121 LGR4 TCEAL7 SPDL1 CES2 JAG2 KCNN3 CDC6 APLN LRRK2 MTBP ZNF134 ROR1 TFAP4 ST6GALNAC3 KCNH8 HPGD ADAMTS14 UBE2T HSPA2 CLEC10A AHCY MEF2C CHGA NECTIN4 CIPC VLDLR HADH PBLD TCP11L1 PHLDA1 ANKRD40CL TPSAB1 TTI1 ASPHD1 TMEM35A MARCKS CAMK2N1 SPMIP4 LAMA1 SLC17A4 GALNT6 POPDC2 CAPN13 SLC7A5 ACAA1 WNT5A SNX24 MGLL URB1 RNF125 GPT MTCL3 ADORA3 TGS1 PDCD11 TBC1D1 PACC1 PRPS1 SDHD SLC22A17 SUV39H2 SDCBP2 CLIC2 PRICKLE2 OMD PRKDC SAMD10 CDCA8 DNTTIP1 SRM ITIH5 ARHGAP39 SEMA6D MMRN1 CPNE5 TAF1D NOC3L GLOD5 PLP1 MFAP5 MAMDC2 ZNF549 SLC25A32 NXPE2 OSR1 CCNO PPP1R16B KRT20 PDRG1 CCL14 LMNB2 SLC22A5 HROB CLDN23 CD96 TAGAP SUGCT MGST3 PAQR4 CBX2 DPEP1 NOP58 GTSE1 SCUBE2 AEN KRT19 MSI2 SMARCD3 GPR157 AKR1C2 MCM10 STAP2 ZER1 CHCHD10 MCM3 TBC1D16 BMP6 HEPACAM2 MFAP2 OLFML1 C1QTNF7 CNTFR AGO2 EPHX1 GNG7 ACKR1 ICA1 HSPB6 GALNT12 KL CDCA3 ABCA8 TMEM63A IL6R DCN KIF4A PAFAH1B3 EBI3 ANKRD13B CPNE8 C16orf89 PDE6A EZH2 KIFC1 RELL2 LGALS2 TMEM37 ZNF671 NUF2 KCNIP4 MPEG1 NFASC COL11A1 SPTLC3 PRKAR2B CPED1 DEMA1 SORBS2 ADCY3 PASK NFE2L3 NCAPG CYP27B1 AGT ABCG2 EIF5A2 EPB41L4B TNS2 PSD RGS16 IMPDH1 TIGD1 CASQ2 AQP11 PRKACB TCOF1 COXFA4L3 SCUBE1 ACOX1 RFWD3 PINK1 LILRB5 TMEM171 SEMA3G TLR7 STAB1 RCN1 WDR62 PRELP LYVE1 MMP7 PHF7 ANXA9 MIF CLMN NPTX1 SLC2A4 TONSL ASNS CD302 EBF1 ARHGAP15 PJA2 CDHR2 TGFBI RBM28 ACTR3B BCAR3 TUBAL3 MYOM3 SLC30A4 MORC4 HACD4 C18orf32 TYRO3 MT1X HIF3A DBNDD1 PGR P2RY14 BRCA1 FBXO41 SFRP1 AJUBA AXL DMD CLDN7 SPNS2 SHISA3 ZMYND19 MAB21L2 ZGRF1 SLC35E4 KPNA2 PTCD1 ASAP3 EDN3 PUS1 IGFBP6 TINCR RNF24 TNFRSF6B ATAD5 SH3BGR TRPM2 NXPE1 SLC7A11 JAM3 PDE2A HGH1 NR2C2AP PRDX6 SLIT2 EAF2 TRAIP QTGAL TINAG RIOK3 DBF4 SLC19A1 HAUS6 HELLS TNFRSF10B RUNDC3B WDR4 GNAI1 RECK CASP5 CLCA1 CPA3 PPP1R14D CHP2 CKAP2L ATOSA FUCA1 APOBR PAQR5 STUM FAM111B GINS4 RDH5 TMPRSS2 LRATD2 TENT5B PLCL2 SEC14L2 ARL14 CNN1 GTF3A ANOS1 ZFPM2 IER5L MYL6 INHBA ZNF367 RAD54L PHGR1 NEK2 CLCA4 SPIN4 PARPBP ZNF697 TPSG1 HM13 GNAO1 AKAP19 MEI1 GNA11 PLA2G10 E2F7 CBFB HSPB2 NAT1 TBX3 HAUS7 CA1 SST PC TTC22 ATXN7L2 JPH1 CPNE1 MT1H TEDC2 FRMD4B B3GALT5 SRPX2 VSNL1 FLNC MFSD6L CYP4F12 DDX55 RNF43 CKS2 SLC39A5 NKD2 KCNAB1 MMP28 UNC5CL CLEC3B CEP55 FANCD2 ABCA5 PTGER4 MT2A CASD1 EIF2S2 CP C5orf34 METTL1 SIAE PRR22 HEATR1 CNN2 LAS1L P2RY8 VAT1L PER3 SLC35A3 IL16 EFHD1 KLF9 NACAD POLQ S100P PRRT1 CYRIA CARD16 NMB PDX1 ZNF304 NEBL CXCL12 GIMAP7 RPS6KL1 KLRB1 MAGI2 HSP90AB1 FMO5 CCT6A CEBPB FTSJ1 AGAP3 PAM16 FBXO32 CDCA4 KLF4 PDE5A CGREF1 CBX4 PCOLCE2 PTPRS HCFC2 ARHGAP44 NTN1 TRIM29 AHRR TMEM41A RIPK2 C2 CEACAM7 RAB15 SHE CROT FXYD3 BEST2 PRKAA2 MGP TGDS FLVCR2 GLS2 C14orf132 AKR1B10 FOXD2 CRACD HAUS5 ATP1A2 VSIR PPP1R36 EML1 SLC11A1 SAMD13 FAM149A PCK1 GIMAP5 B3GNT8 MYCT1 IL1R2 CAPN5 SLC5A6 KIT ZNF256 SMPD1 KLK1 GSTM5 ZNF132 CDH11 ZNF74 NCAPD3 WDR43 SPRY4 PTPRR PSMC3IP RERG SLC22A3 ACOT11 ENC1 VIPR2 GCOM1 GYPC OSBPL1A KIAA0513 PHYH CENPF FECH TMEM200B GRIK3 CAP2 GPRIN2 MROH6 COL28A1 PMAIP1 TMEM82 CNRIP1 SGCE CCN4 CCND1 GNG2 ZEB2 HHIP MCM7 TSHZ1 DCUN1D5 PAQR8 STX1A GRAMD2A FOXP2 MOCS1 ASB2 GREM2 FOSL1 DAAM2 CD44 SLC12A8 MEX3A PDE4D PPP1R12B BDKRB2 ETFDH DDX31 GABRA2 ENTPD8 NPR1 PDLIM2 GLA FOXM1 AKAP5 LARGE1 GOLM1 NTMT1 TXNRD3 HMGA1 STC1 CWH43 BCL2 PDCD2L UCHL1 DUSP4 SERPINH1 RASD2 RHBDF2 GRB7 HAGHL AXIN2 REEP1 RETREG1 PKMYT1 FOXP4 DCAF13 EDIL3 RNASE1 PTPRH PGM5 CD79A DNA2 ZNF598 BRINP3 COX7A1 MAN1A1 STMN2 ADCY9 CHGB CNNM2 CXCL5 AFF3 GABRE DPF3 CDC25A GUCA2A KIF5C RHBDL2 CPEB3 CEP83 CCL8 GFRA1 CENPN ZNF575 SEMA4G VAMP2 CLIP3 WDHD1 KLF2 IGSF10 B4GALNT2 RCC1 CCNF KCNG1 TMEM47 EPHB4 TMOD1 FOXF1 TESK2 TJP3 ST3GAL3 NBEAL2 TIPE3 TEK TMIGD1 HMMR TACSTD2 CNTN4 TUBB2B TMEM97 OLFM1 ACADS DPT NCAPG2 CHFR MICAL2 TRIB3 ACVR1C CCNB1 FGF2 UBE3D AMPD2 RAB6B HAPLN1 DACT3 TMEM220 FANCA MAPT STBD1 MND1 LRRC19 CA4 PKIB C3orf18 GPA33 GPR37L1 SPC25 MC1R GSTA1 ADRA2A CIBAR1 ALPI MASP1 MSH5 SLC26A3 GGTA1 HES6 BICD1 GCNT3 CBX3 ASCL2 IFITM1 SGK1 KRCC1 F2RL1 NIBAN1 ARMCX1 ZMIZ2 PYCR1 GRAMD1A FLI1 EME1 FERMT1 PGGHG DBF4B SOCS2 A2M KCNS3 SECTM1 EMP3 ZNF439 MEOX1 PPP1R14A FOXN3 DEPDC1B NPM3 HSPB8 SETBP1 NBEAL1 IRAK2 C1orf21 MADCAM1 CCNYL1 EYA2 GSN TSPAN7 TARBP1 LYNX1 SCN7A SYNPO DHRS11 P2RX4 JAM2 FCGBP BGN SP6 UBE2C PCSK9 ARHGAP20 PTP4A3 HAND2 NUP210 PDPN FXYD6 EDNRB NLE1 AZGP1 SPINK5 GSTM2 LIPG NOD2 LEPR GPX3 DIO2 MFAP4 SLC25A20 PABPC3 CSRP1 SPON1 BICDL1 COL1A1 TNFRSF17 LZTS1 TCEA3 TUB SMOX TRIP13 MOB3B JPH2 TMEM161A PLPP1 MPP2 RBPMS2 CACNB1 LGALS9C CHEK1 SLC6A9 LIFR SLC9A3 BMP4 TSPAN5 GAB1 HOMER1 BMP5 CXCL1 SLC35G1 UGT1A10 NEIL3 CNR1 NAT10 PAFAH2 RAD54B NPY1R VSIG2 ITLN1 ADTRP SLC6A20 TCF21 PDZRN3 CLCN5 RELL1 GIMAP6 RAD18 MTHFD1L AHNAK ETHE1 FOXF2 DNAI4 NDRG2 ACAA2 OCEL1 ECT2 CDIP1 FAM3D RASGRP4 WSCD1 HPGDS MTARC2 COLEC12 POLR1B OTUD6B PLEKHG4 P3H2 LRP8 SLC25A42 TP53I3 UTP14A TCFL5 MGAT4A PLOD3 MDFI ZNF471 MLXIPL RSPO2 CCL21 TIAM1 GPR162 SHISAL1 CMTM7 CAVIN2 PSAT1
Column: Supplementary_Data1.xlsx-DEGs-Data_S1_Differentially_expressed_genes_DEGs_screened_consisting_of_844_upregulated_and_1_270_downregulated_DEGs_between_CRC_and_normal_tissues
Caption: normal tissues, and KRT80 was discovered to be the most upregulated gene (Fig. 1A; **Data S1**)  Differentially expressed genes (DEGs) screened (consisting of 844 upregulated and 1,270 downregulated DEGs) between CRC and normal tissues

Paper: PMC7579811
